Source: Rummagene, which extracts columns of genes from supplementary tables. Genes are given as human symbols even where the study used another organism, and not in the table's order.

Genes (22): SDHC, TBC1D4, DHX33, PPP6R3, CHD9, TPGS2, PRELID2, POLR2A, TYMS, COL5A1, MPP1, CHST15, SCAP, DDX17, TMEM71, AGAP1, SOD2, TXNDC11, NINL, EGLN3, SYK, AHNAK
Column: 12967_2024_5290_MOESM1_ESM.docx-1-Table_S2_Most_significantly_different_circRNAs_in_the_two_GEO_datasets_logFoldChange_3_2; 12967_2024_5290_MOESM1_ESM.docx-1-Table_S2_Most_significantly_different_circRNAs_in_the_two_GEO_datasets_logFoldChange_3_3

Paper: PMC11209967
